Paper: PMC5836539 (part 12 of 13)
Source: Rummagene, which extracts columns of genes from supplementary tables. Genes are given as human symbols even where the study used another organism, and not in the table's order.

Column: MSB-14-e7858-s003.xlsx-Pho_Intact_cells_CTL_28vs24-Unnamed_4
Caption: EV1A–C. The TPP experiments and analyses are summarized in Table 1 and Fig EV1D (**Dataset EV1**)  Dataset EV1  Click here for additional data file
Genes (2176): AAGAB, AAK1, ABCC5, ABCF1, ABI1, ABI2, ABL1, ABL2, ABLIM3, ABR, ABRAXAS1, ABRAXAS2, ACACA, ACAP2, ACBD3, ACIN1, ACLY, ACOT7, ACSS2, ACTL6A, ACTR10, ADAR, ADD1, ADD3, ADH5, ADNP, ADRM1, AEBP2, AFAP1L1, AFDN, AFF1, AFF4, AFTPH, AGAP1, AGAP3, AGFG1, AHCTF1, AHNAK, AHNAK2, AIFM1, AK2, AKAP10, AKAP11, AKAP12, AKAP13, AKAP9, AKIRIN2, AKR7A2, AKT1, AKT1S1, AKT2, AKT3, AKTIP, ALAD, ALDOA, ALKBH5, ALS2, AMOT, AMPD2, AMPH, ANAPC1, ANAPC2, ANAPC4, ANK2, ANKHD1, ANKIB1, ANKRD17, ANKRD28, ANKRD54, ANKS1A, ANKZF1, ANLN, ANP32B, ANXA1, ANXA2, AP3B1, AP3B2, AP3D1, APBA1, APC, APEH, API5, APIP, APPL1, ARAF, ARAP1, ARFGAP1, ARFGAP2, ARFGAP3, ARFGEF1, ARFGEF2, ARFIP1, ARGLU1, ARHGAP1, ARHGAP12, ARHGAP15, ARHGAP17, ARHGAP21, ARHGAP24, ARHGAP29, ARHGAP31, ARHGAP32, ARHGAP35, ARHGAP5, ARHGEF10, ARHGEF11, ARHGEF12, ARHGEF17, ARHGEF18, ARHGEF2, ARHGEF35, ARHGEF40, ARHGEF5, ARHGEF7, ARID1A, ARID4A, ARID4B, ARK2N, ARL6IP4, ARMC1, ARMC9, ARMCX3, ARNT, ARPC1B, ARPC5L, ARPP19, ARRB1, ASAP1, ASAP2, ASF1A, ASF1B, ASH2L, ASMTL, ASPM, ASPSCR1, ATF2, ATF7, ATF7IP, ATG16L1, ATG2B, ATG4B, ATG9A, ATL1, ATM, ATN1, ATOX1, ATP2B1, ATP6V0A2, ATR, ATRIP, ATRX, ATXN1, ATXN1L, ATXN2, ATXN2L, ATXN7L3, AVEN, AVL9, AXIN1, BABAM1, BACC1, BACH1, BAD, BAG3, BAG6, BAIAP2, BAIAP2L1, BAIAP2L2, BAP1, BAZ1A, BAZ1B, BAZ2A, BCAR3, BCAS3, BCCIP, BCKDHA, BCKDK, BCL10, BCL2L13, BCL7C, BCL9, BCL9L, BCLAF1, BCR, BECN1, BICC1, BICD2, BIN1, BIRC6, BIRC7, BLOC1S3, BLTP3A, BLTP3B, BMP2K, BMS1, BNIP2, BOD1L1, BOP1, BORCS6, BORCS8, BRAF, BRAP, BRCA1, BRD2, BRD3, BRD4, BRD7, BRD8, BRD9, BRME1, BRSK2, BSG, BUB1, BUD13, BYSL, BZW2, C11orf96, C12orf43, C17orf75, C1QBP, C1orf174, C1orf198, C1orf21, C1orf35, C1orf52, C2CD5, C7orf25, C9orf78, CAAP1, CABLES1, CACTIN, CAD, CADPS, CALD1, CALM1, CALU, CAMK2D, CAMK4, CAMKK2, CAMSAP1, CAMSAP2, CAND1, CANX, CAP1, CAP2, CAPG, CAPS, CAPZA1, CARHSP1, CARMIL1, CARS1, CASC3, CASP2, CAST, CAV2, CAVIN1, CBARP, CBFA2T2, CBFB, CBL, CBX1, CBX3, CBX8, CBY1, CC2D1B, CC2D2B, CCAR1, CCAR2, CCDC137, CCDC43, CCDC50, CCDC6, CCDC82, CCDC86, CCDC88A, CCDC9, CCDC92, CCDC97, CCDC9B, CCM2, CCNH, CCNK, CCNL1, CCNT2, CCNYL1, CCP110, CCT2, CCT8, CD276, CD2BP2, CD44, CDC16, CDC23, CDC25B, CDC26, CDC42BPA, CDC42BPB, CDC42EP3, CDC42EP4, CDK11B, CDK12, CDK13, CDK14, CDK16, CDK17, CDK18, CDK5RAP2, CDK7, CDS2, CDV3, CDYL, CEBPZ, CENPA, CENPB, CENPC, CEP131, CEP152, CEP170, CEP170B, CEP350, CEP43, CEP55, CEP76, CERT1, CETN2, CFAP97, CFL1, CHAF1A, CHAF1B, CHAMP1, CHD1, CHD2, CHD4, CHD8, CHEK2, CHLSN, CHML, CHMP2B, CHMP3, CHRAC1, CHTF18, CIC, CIRSR, CIT, CITED1, CLASP1, CLASP2, CLASRP, CLCN6, CLCN7, CLEC16A, CLIC4, CLINT1, CLIP1, CLIP2, CLMN, CLN6, CLNS1A, CLSPN, CLTA, CLTC, CMTR1, CNOT12, CNOT2, CNOT4, CNP, COBLL1, COG1, COG3, COG7, COL11A1, COL19A1, COPA, COPB2, COPE, COPG1, COPRS, COPS3, CPD, CPNE1, CPSF2, CRACD, CREB1, CRELD2, CRK, CRKL, CROCC, CRTC1, CRTC2, CRTC3, CRY1, CRYBG3, CRYZL1, CSNK2B, CSRP1, CSTF2, CSTF3, CTDP1, CTIF, CTNNA1, CTNNBL1, CTNND1, CTPS1, CTPS2, CTR9, CTTN, CTTNBP2, CTTNBP2NL, CUL4A, CWC22, CWC27, CXorf38, CYCS, DAB2, DAB2IP, DAP, DAPK3, DARS1, DAXX, DBN1, DBNL, DBR1, DCAF1, DCAF6, DCAF8, DCK, DCLRE1C, DCP1A, DCP1B, DCPS, DCTN2, DDB2, DDI2, DDX1, DDX17, DDX20, DDX21, DDX23, DDX24, DDX39B, DDX41, DDX42, DDX46, DDX51, DDX54, DDX55, DDX59, DEF6, DENND1A, DENND2B, DENND4A, DENND4C, DENND5A, DENR, DFFA, DGCR8, DHRS11, DHX16, DHX29, DHX34, DHX57, DIAPH1, DIDO1, DIP2B, DIS3L2, DKC1, DLC1, DLG1, DLGAP4, DMAP1, DMTN, DMWD, DMXL1, DMXL2, DNAJA4, DNAJB6, DNAJC1, DNAJC17, DNAJC2, DNAJC21, DNAJC5, DNM1L, DNMT1, DNMT3A, DNPH1, DNTTIP2, DOCK10, DOCK5, DOCK7, DOCK9, DOP1B, DPF2, DPH7, DPYSL2, DPYSL3, DR1, DRAP1, DSG2, DSN1, DST, DTD1, DTX3L, DUSP22, DVL3, DYNC1H1, DYNC1I2, DYNC1LI1, DYNC1LI2, DZIP3, EAF1, EAPP, EBAG9, EDC3, EDC4, EEA1, EEF1B2, EEF1D, EEF2, EEF2K, EEIG2, EFHD2, EHBP1, EHBP1L1, EHD2, EIF1AD, EIF2A, EIF2AK1, EIF2AK4, EIF2B2, EIF2B5, EIF2S2, EIF3A, EIF3B, EIF3F, EIF3G, EIF3H, EIF3J, EIF4A3, EIF4B, EIF4E, EIF4E2, EIF4EBP1, EIF4ENIF1, EIF4G1, EIF4G2, EIF4G3, EIF5, EIF5B, EIF6, EIPR1, ELAC2, ELAVL1, ELMO1, ELOA, ELP1, EML2, EML3, EML4, ENAH, ENO1, ENO2, ENSA, ENTR1, EP300, EPB41, EPB41L1, EPB41L2, EPB41L3, EPN1, EPN2, EPRS1, EPS15, EPS15L1, EPS8, ERBIN, ERC1, ERCC5, ERCC6, ERCC6L, ERF, ERICH1, ERRFI1, ESF1, ESYT2, ETV3, ETV6, EVC, EVI5, EXOC1, EXOC2, EXOC4, EXOC7, EXOC8, EXOSC7, EXOSC9, FAF1, FAHD1, FAM110B, FAM114A2, FAM117A, FAM117B, FAM133A, FAM219A, FAM53B, FAM53C, FAM76B, FAM89A, FAM91A1, FANCD2, FARP1, FASN, FBF1, FBXL19, FBXO4, FBXO42, FBXO6, FBXW8, FBXW9, FCHO2, FCHSD1, FERMT2, FGD1, FGD4, FHOD1, FILIP1, FIP1L1, FKBP15, FKBP3, FKBP4, FLCN, FLII, FLNA, FLNB, FLYWCH2, FMN1, FMNL2, FMNL3, FNBP1, FNBP1L, FNBP4, FNTA, FOSL1, FOXJ2, FOXK1, FRA10AC1, FRMD4A, FRMD4B, FRMD6, FSIP1, FTH1, FTO, FTSJ1, FTSJ3, FUBP1, FUNDC1, FXR1, FXR2, G3BP1, G3BP2, GAB1, GAB2, GABPA, GAK, GAPDH, GAPVD1, GAREM1, GAS2L1, GAS7, GATAD2A, GBF1, GCFC2, GFPT1, GGA3, GGNBP2, GIGYF1, GIGYF2, GIT1, GIT2, GJB1, GLCCI1, GLYR1, GMPS, GNAS, GNG12, GNL1, GOLGA3, GOLGA4, GOLGA5, GOLGB1, GORASP2, GPALPP1, GPATCH2, GPATCH8, GPBP1L1, GPCPD1, GPHN, GPI, GPKOW, GPN1, GPRASP2, GPRIN1, GPS1, GRAMD4, GRIP1, GRIPAP1, GRK2, GSDMD, GSK3B, GSS, GTF2F1, GTF2F2, GTF2I, GTF3C1, GTF3C3, GTF3C4, GTPBP1, GTSE1, GYG2, GYS1, GZF1, H1-10, H1-2, H1-4, H1-5, HABP4, HACD3, HACE1, HARS2, HCFC1, HDAC1, HDAC2, HDAC3, HDAC4, HDAC5, HDAC7, HDGF, HDGFL2, HDLBP, HEATR3, HEATR5B, HEATR6, HECTD1, HELZ, HELZ2, HERC1, HERC2, HEXIM2, HINT1, HIRIP3, HIVEP1, HK2, HLA-A, HLCS, HMG20A, HMGCS1, HMGN1, HMGN3, HMGXB4, HMOX1, HNRNPA1, HNRNPA3, HNRNPAB, HNRNPC, HNRNPD, HNRNPDL, HNRNPH1, HNRNPK, HNRNPL, HNRNPLL, HNRNPU, HNRNPUL1, HNRNPUL2, HOMER3, HP1BP3, HPS4, HPS5, HS1BP3, HSF1, HSP90AA1, HSP90AB1, HSP90B1, HSPA14, HSPA4, HSPB1, HSPD1, HSPH1, HTATSF1, HTT, HUWE1, IARS1, IBTK, IFI16, IFT43, IFT54, IGF2BP1, IGF2BP2, IGF2R, IKBKG, ILF3, ILKAP, ILRUN, IMPACT, IMPDH2, INF2, INPP5F, INTS13, INTS3, IP6K1, IPO5, IQGAP1, IRF2BP1, IRF2BP2, IRF2BPL, IRF3, IRS2, ISCU, ITFG2, ITPKB, ITPRID2, ITSN2, IVNS1ABP, IWS1, JMJD1C, JMY, JPH1, JPT1, JUND, KANK1, KANK2, KAT6A, KATNA1, KAZN, KCNAB2, KCTD12, KCTD15, KDM1A, KDM1B, KDM2A, KDM3B, KDM5C, KGD4, KHDC4, KHDRBS1, KHSRP, KIAA0930, KIAA1143, KIAA1191, KIDINS220, KIF13A, KIF13B, KIF15, KIF1B, KIF1C, KIF23, KIF3A, KIF4A, KIFAP3, KIZ, KLC1, KLC2, KLC4, KLHDC4, KLHL22, KMT2C, KMT2D, KPNA3, KPNA4, KRI1, KTI12, L1CAM, L3MBTL2, LARP1, LARP1B, LARP4, LARP4B, LARP7, LAS1L, LASP1, LCP1, LDHA, LDHB, LENG1, LEO1, LGALS1, LGALSL, LIG1, LIG3, LIMA1, LIMCH1, LIMD1, LIN52, LMNA, LMO7, LPIN1, LPIN2, LPIN3, LPP, LPXN, LRBA, LRCH1, LRCH3, LRMDA, LRRC47, LRRFIP1, LRRFIP2, LRWD1, LSM12, LSM14A, LSR, LUC7L, LUC7L2, LUZP1, LYAR, LYSMD2, LYST, LZTS1, M6PR, MACF1, MACIR, MAD1L1, MAD2L1BP, MADD, MAGEA10, MAGEA4, MAGEC1, MAGED2, MAGI1, MAK16, MAP1A, MAP1B, MAP1S, MAP2, MAP2K1, MAP2K2, MAP3K1, MAP3K11, MAP3K15, MAP3K2, MAP3K3, MAP3K7, MAP4, MAP4K2, MAP4K4, MAP4K5, MAP7D1, MAP7D3, MAP9, MAPK1, MAPK14, MAPK3, MAPRE1, MAPRE2, MAPRE3, MAPT, MARCKS, MARCKSL1, MARK2, MARK3, MAST2, MAST3, MAT2B, MATR3, MAVS, MBP, MCAM, MCC, MCM2, MCM3, MCM4, MCM6, MCMBP, MCRIP1, MCRS1, MDC1, MDH1, MDN1, MDP1, MEAK7, MECP2, MED1, MED12, MED13, MED13L, MED14, MED19, MED24, MED9, MEF2A, MEF2C, MEF2D, MELK, MEPCE, METTL1, METTL22, METTL3, MEX3C, MFAP1, MFSD6, MGA, MGRN1, MIA2, MIB2, MICAL1, MICAL3, MICALL1, MICALL2, MID1, MIDEAS, MIEF1, MIER1, MINK1, MIOS, MITF, MKI67, MKNK1, MLANA, MLF2, MLIP, MLLT1, MLPH, MLXIP, MME, MNAT1, MOCS2, MON1A, MON1B, MON2, MORC2, MORC3, MOSPD2, MPHOSPH8, MPLKIP, MPRIP, MPST, MRE11, MREG, MRGBP, MRTFA, MRTFB, MRTO4, MSANTD2, MSH6, MSN, MSTO1, MTA2, MTCL2, MTDH, MTFR1L, MTMR1, MTMR10, MTMR3, MTMR6, MTOR, MTPN, MTSS2, MTUS1, MUS81, MVP, MYBBP1A, MYCBP2, MYEF2, MYG1, MYH10, MYH14, MYH9, MYO18A, MYO1C, MYO9B, N4BP1, NAA10, NAA15, NAA30, NAB1, NAB2, NACA, NAF1, NAGK, NANS, NAP1L1, NAP1L4, NAPRT, NARS1, NASP, NAV1, NAV2, NBEA, NBN, NBR1, NCAM1, NCAPD3, NCAPG, NCAPH2, NCBP1, NCBP3, NCK1, NCOA1, NCOA2, NCOA3, NCOA5, NCOA6, NCOA7, NCOR1, NCOR2, NDE1, NDRG1, NDRG2, NDRG3, NECAP2, NEDD4, NEDD4L, NEFL, NEK1, NEK9, NELFA, NELFB, NELFE, NEMF, NF1, NFATC2, NFATC2IP, NFIB, NFIC, NFIX, NFKB1, NFX1, NFYA, NGFR, NGRN, NHERF1, NHSL1, NHSL3, NIBAN1, NIBAN2, NIFK, NIPBL, NKAP, NKTR, NMD3, NME1, NMNAT1, NMT1, NMT2, NOB1, NOC2L, NOL12, NOL8, NOLC1, NONO, NOP14, NOP2, NOP56, NOP58, NOP9, NOPCHAP1, NOTCH2, NPAT, NPHP4, NPM1, NQO1, NRBF2, NRBP1, NRBP2, NRDC, NSFL1C, NSRP1, NSUN2, NTHL1, NUBP1, NUCKS1, NUCLEOLIN, NUDC, NUF2, NUFIP2, NUMA1, NUMB, NUMBL, NUP153, NUP160, NUP205, NUP35, NUP42, NUP50, NUP88, NUP93, NUP98, OBI1, OGA, OGFR, OPA1, OPTN, OSBP, OSBPL11, OSBPL1A, OSBPL3, OSBPL5, OSBPL9, OSER1, OSTF1, OTUB1, OTUD3, OTUD4, OTUD5, OTUD7B, OXR1, OXSR1, PABIR1, PABIR2, PABPN1, PACS1, PACS2, PACSIN2, PACSIN3, PAGR1, PAICS, PAK1, PAK2, PAK4, PALLD, PALM2AKAP2, PANK2, PANK4, PAPOLA, PARD3, PARG, PARK7, PARN, PARP4, PATL1, PAXBP1, PAXX, PBDC1, PBX2, PBXIP1, PCBP1, PCBP2, PCDH7, PCF11, PCGF6, PCIF1, PCM1, PCNP, PCYT1A, PCYT2, PDAP1, PDCD4, PDCD5, PDCL, PDE1C, PDE4D, PDE8A, PDHA1, PDIA6, PDLIM4, PDLIM5, PDLIM7, PDS5B, PDXDC1, PDZD8, PDZRN3, PEA15, PEAK1, PEBP1, PEG10, PELP1, PEX14, PEX19, PFKFB2, PFKFB3, PFKL, PFKM, PFKP, PFN2, PGAM1, PGBD3, PGK1, PGM1, PGM2, PGM2L1, PGM3, PGRMC1, PGRMC2, PHACTR4, PHAX, PHC3, PHF14, PHF2, PHF3, PHF6, PHF8, PHIP, PHKA1, PHKA2, PHKB, PHLDA2, PHLDB1, PHRF1, PI4K2A, PI4KA, PI4KB, PIAS1, PIK3C2A, PIK3C3, PIK3CD, PIK3R1, PIK3R4, PIKFYVE, PIMREG, PIN1, PIP4P2, PITPNM1, PJA1, PJA2, PKD2, PKM, PKN1, PKN2, PLA2G3, PLA2G4A, PLCG1, PLCL1, PLEC, PLEKHA3, PLEKHA4, PLEKHA5, PLEKHF1, PLEKHF2, PLEKHG3, PLEKHM2, PLEKHM3, PLEKHO2, PLIN3, PLS3, PML, PMM1, PNISR, PNKP, PNN, PNPLA2, PNPO, POGZ, POLA1, POLD3, POLR1A, POLR1F, POLR1G, POLR2A, POLR3C, POLR3E, POLR3G, POP1, POP5, POU3F2, PPAN, PPFIA1, PPFIA3, PPFIBP1, PPFIBP2, PPID, PPIG, PPIL4, PPIP5K1, PPIP5K2, PPME1, PPP1R10, PPP1R12A, PPP1R13L, PPP1R14C, PPP1R18, PPP1R2, PPP1R37, PPP1R3D, PPP1R7, PPP1R8, PPP2R3A, PPP2R5A, PPP2R5C, PPP2R5D, PPP4R2, PPP4R3A, PPP6R1, PPP6R2, PPP6R3, PRAG1, PRCC, PRDM2, PRDX6, PREX1, PRICKLE2, PRKAA1, PRKAB1, PRKAB2, PRKACA, PRKACB, PRKAR1A, PRKAR1B, PRKAR2A, PRKAR2B, PRKCA, PRKCB, PRKCD, PRKCE, PRKCI, PRKCSH, PRKD1, PRKD2, PRKD3, PRKDC, PRKRA, PRMT3, PRMT6, PRP4K, PRPF3, PRPF38B, PRPF40A, PRPF40B, PRPSAP1, PRPSAP2, PRR5, PRRC2A, PRRC2B, PRRC2C, PRUNE2, PSAT1, PSIP1, PSMA1, PSMA2, PSMA3, PSMA5, PSMD1, PSMD2, PSMD3, PSMD4, PSME2, PSME3, PSME4, PSMF1, PSMG1, PTGES3, PTK2, PTMS, PTPN1, PTPN12, PTPN14, PTPN2, PTPN23, PTPN3, PUM1, PUM2, PURB, PUS7, PWP1, PXN, QRICH1, QSER1, R3HCC1L, RAB11FIP5, RAB38, RAB3IL1, RAB8A, RABEP1, RABGAP1, RABGEF1, RABL6, RAD18, RAD21, RAD23A, RAD23B, RAD50, RAD51AP1, RAD54L2, RAD9A, RAF1, RAI14, RALBP1, RALGAPA1, RALGAPA2, RALGPS2, RALY, RAMAC, RANBP1, RANBP10, RANBP2, RANBP3, RANGAP1, RAP1GAP, RAPGEF6, RAPH1, RASAL2, RAVER1, RB1, RB1CC1, RBBP4, RBBP6, RBBP7, RBCK1, RBL1, RBL2, RBM10, RBM12, RBM12B, RBM14, RBM15, RBM15B, RBM17, RBM23, RBM25, RBM26, RBM27, RBM33, RBM34, RBM39, RBM4, RBM5, RBM6, RBM7, RBM8A, RBMS2, RBSN, RCC1, RCHY1, RCOR1, RCOR3, RECQL, RECQL5, REEP3, REEP4, RELCH, REPS1, RER1, RERE, RESF1, RETREG2, RETREG3, RFC1, RFFL, RFLNB, RGS10, RIC8A, RIC8B, RICTOR, RIF1, RIN1, RIOK2, RIPK2, RIPOR1, RIPOR2, RNASEH1, RNF113A, RNF181, RNF20, RNF213, RNF220, RNF25, RNF31, RNF4, RNPS1, ROCK1, ROCK2, RPAIN, RPAP3, RPH3A, RPL12, RPL13, RPL15, RPL17, RPL18, RPL18A, RPL19, RPL21, RPL23A, RPL27A, RPL3, RPL31, RPL34, RPL4, RPL6, RPLP2, RPP25, RPP30, RPP38, RPRD1A, RPRD1B, RPRD2, RPS17, RPS2, RPS27, RPS28, RPS3, RPS3A, RPS6, RPS6KA1, RPS6KA3, RPS6KA5, RPS6KC1, RPS8, RPTOR, RRAGC, RRAS2, RRBP1, RREB1, RRM2, RRP12, RRP15, RRP8, RRP9, RSBN1, RSF1, RSL1D1, RSRC1, RSRC2, RTF1, RTKN, RTN4, RUBCN, RUFY1, RUNX3, RWDD2B, S100A11, S100A13, S100PBP, SAAL1, SAC3D1, SACK1B, SACK1H, SAFB, SAFB2, SAMD4A, SAMD4B, SAMHD1, SAP30, SAP30BP, SAP30L, SART1, SASH1, SBF1, SBNO1, SCAF1, SCAF11, SCAF4, SCAF8, SCAMP3, SCARF2, SCD, SCFD1, SCLY, SCNM1, SCRIB, SCYL1, SCYL2, SDAD1, SDE2, SEC16A, SEC22B, SEC23IP, SEC31A, SEC61B, SEC62, SENP6, SERBP1, SERINC1, SERPINH1, SET, SETD2, SETX, SF1, SF3A1, SF3B2, SFSWAP, SGK1, SGK3, SGPP1, SGTA, SGTB, SH2B3, SH2D3C, SH3BP1, SH3BP4, SH3BP5L, SH3GL1, SH3KBP1, SH3PXD2A, SH3PXD2B, SHROOM1, SHROOM2, SHROOM4, SHTN1, SIK2, SIK3, SIN3A, SIPA1, SIPA1L1, SIPA1L2, SIRT1, SIRT2, SKA3, SKI, SKIC2, SKP1, SKP2, SLAIN2, SLC10A7, SLC1A4, SLC35H1, SLC39A3, SLC39A7, SLC4A1AP, SLC4A2, SLC4A7, SLC7A6OS, SLC9A1, SLIRP, SLK, SLTM, SLU7, SMAP2, SMARCA4, SMARCA5, SMARCAD1, SMARCAL1, SMARCC1, SMARCC2, SMC3, SMC4, SMCR8, SMG6, SMG7, SMN1, SNAP23, SNAPIN, SND1, SNIP1, SNRK, SNRNP200, SNRNP70, SNRPD2, SNTB1, SNTB2, SNW1, SNX12, SNX17, SNX2, SNX27, SNX3, SNX30, SNX5, SNX8, SOD1, SON, SORBS1, SORBS2, SORBS3, SORT1, SOS1, SOWAHC, SOX10, SOX13, SP100, SP110, SPAG7, SPAG9, SPAST, SPECC1L, SPEN, SPG11, SPIN1, SPINDOC, SPIRE1, SPRY4, SPTAN1, SPTBN1, SQSTM1, SRC, SREK1, SRF, SRFBP1, SRGAP1, SRGAP2, SRP72, SRPK1, SRPK2, SRRM1, SRRM2, SRRT, SRSF1, SRSF10, SRSF11, SRSF2, SRSF4, SRSF6, SRSF7, SRSF9, SSB, SSH1, SSH2, SSH3, SSRP1, SSX2IP, STAMBPL1, STARD13, STARD3NL, STAT1, STAT3, STAU1, STIM1, STIP1, STK10, STK11, STK11IP, STK17A, STK26, STK3, STK35, STK39, STK4, STMN1, STRAP, STRIP1, STRIP2, STRN, STRN3, STRN4, STT3B, STUB1, STX12, STX7, STXBP5, SUB1, SUDS3, SUGP1, SUGT1, SUPT5H, SUPT6H, SUPT7L, SURF2, SURF6, SUZ12, SVIL, SYAP1, SYDE1, SYMPK, SYNC, SYNE2, SYNJ1, SYNM, SYNRG, SYTL2, SZRD1, TAB1, TAB3, TACC1, TACC2, TADA3, TAF7, TAGLN2, TALDO1, TANC1, TANC2, TAOK1, TAOK3, TARBP2, TARS1, TASOR, TAX1BP1, TBC1D10A, TBC1D10B, TBC1D13, TBC1D14, TBC1D15, TBC1D22A, TBC1D25, TBC1D4, TBC1D5, TBC1D8B, TBC1D9B, TBCK, TCEA1, TCEAL3, TCEAL4, TCF20, TCF3, TCOF1, TCP1, TCP11L1, TEPSIN, TERF2, TERF2IP, TES, TESK2, TFAP2C, TFAP4, TFDP2, TFG, TFIP11, TFPT, TGFB1I1, TGS1, THOC1, THOC2, THOC5, THOP1, THRAP3, THUMPD1, THUMPD3, TIAM2, TIMELESS, TIMM8A, TIPIN, TJAP1, TJP1, TJP2, TKT, TLE1, TLE3, TLE5, TLK2, TLN1, TMEM131, TMEM184B, TMEM230, TMEM237, TMEM87A, TMF1, TMOD3, TMPO, TMX1, TNFAIP3, TNIK, TNIP1, TNPO2, TNRC6A, TNRC6B, TNS1, TNS2, TNS3, TOE1, TOM1, TOM1L1, TOM1L2, TOMM34, TOMM70, TOP2A, TOP2B, TOR1AIP1, TOR1AIP2, TOX2, TOX4, TP53BP1, TP53BP2, TPD52L1, TPD52L2, TPI1, TPMT, TPPP, TPR, TPX2, TRA2A, TRA2B, TRAF1, TRAFD1, TRAK2, TRAPPC10, TRAPPC12, TRAPPC14, TRAPPC9, TRIM2, TRIM24, TRIM25, TRIM28, TRIM3, TRIM33, TRIM47, TRIM56, TRIM9, TRIO, TRIOBP, TRIP10, TRIP12, TRMT1, TRMT13, TRPT1, TSC1, TSC2, TSC22D2, TSC22D4, TSLIG2, TSNAX, TTC1, TTC28, TTC33, TTC4, TTN, TTYH3, TUBGCP3, TUSC1, TUSC2, TWF1, TXLNA, TXNDC9, U2AF2, U2SURP, UBA1, UBA2, UBA5, UBAC1, UBAP2L, UBE2E3, UBE2M, UBE2O, UBE4B, UBL7, UBN1, UBR4, UBR5, UBXN2B, UBXN7, UCHL3, UFD1, UFL1, UGDH, UHRF2, UNG, UNK, UPP1, UQCRH, URI1, UROD, USO1, USP10, USP11, USP15, USP16, USP19, USP24, USP32, USP34, USP39, USP40, USP47, USP48, USP54, USP7, USP8, USP9X, UTP14A, UTP18, UTP20, VAC14, VAMP4, VAT1, VCL, VCP, VGLL4, VIM, VIPAS39, VIRMA, VPS13C, VPS13D, VPS26B, VPS35L, VPS4A, VPS4B, VPS50, VPS52, WAC, WAPL, WASF2, WASHC2C, WASHC3, WASL, WBP11, WBP4, WDCP, WDHD1, WDR11, WDR12, WDR24, WDR26, WDR3, WDR4, WDR44, WDR48, WDR55, WDR59, WDR62, WDR7, WDR70, WDR75, WDR77, WDTC1, WIPF1, WIPI2, WIZ, WNK1, WNK4, WRAP53, WRNIP1, WWTR1, XPC, XPO1, XPO4, XPO5, XPO6, XRCC1, XRCC4, XRCC6, XRN2, XYLB, YAP1, YBX1, YJU2, YRDC, YTHDC1, YTHDC2, YTHDF2, YWHAE, YWHAQ, YWHAZ, YY1, ZBTB21, ZBTB7A, ZC2HC1A, ZC3H11A, ZC3H12C, ZC3H13, ZC3H14, ZC3H15, ZC3H18, ZC3H4, ZC3H7B, ZC3H8, ZC3HAV1, ZC3HC1, ZCCHC17, ZCCHC8, ZCRB1, ZDHHC5, ZEB2, ZFAND5, ZFP36L1, ZFP36L2, ZFR, ZFYVE16, ZFYVE19, ZFYVE26, ZFYVE9, ZHX3, ZKSCAN1, ZMYM3, ZMYM4, ZMYND8, ZNF148, ZNF318, ZNF358, ZNF446, ZNF503, ZNF579, ZNF609, ZNF638, ZNF652, ZNF691, ZNF697, ZNF704, ZNF768, ZNF800, ZNF804B, ZNF830, ZNHIT3, ZNHIT6, ZNRD2, ZNRF2, ZRANB2, ZSCAN21, ZSWIM8, ZYX, ZZEF1, ZZZ3
